Gene lists read by software from the paper's tables and supplementary files (Rummagene). Names were converted to human gene symbols, whatever the organism studied; row order is not kept.

Genes (14): TNFRSF9, CX3CL1, IL6, LIFR, CCL20, IL18, CCL23, CD274, CCL19, CCL11, CXCL10, CCL3, CCL2, TNFSF10
Column: fnagi-17-1605144.nxml-Table_2-Biomarker

Genes (31): CD40, CX3CL1, AXIN1, NTF3, CCL20, IL6, CXCL8, VEGFA, GDNF, SIRT2, CSF1, CXCL11, LTA, CCL11, IL12B, TNFSF10, IL18, IL10RB, CXCL1, CXCL10, CCL2, KITLG, LIFR, TNFRSF9, CCL19, CCL3, CD274, TNF, HGF, CCL23, TGFA
Column: Table_1.xlsx-TableS5A_Plasma_ANOVA_Normalize-Table_S5A_Two-Way_ANOVA_Treatment_x_Timepoint_comparisions_of_normalized_plasma_biomarkers_at_14_days_28_days_6_weeks; Table_1.xlsx-Table_S5B_Plasma_ANOVA_post_hoc-Table_S5B_Between-group_EV_vs_Vehicle_ANOVA_post-hoc_comparisons_of_normalized_plasma_biomarkers_levels_in_each_time_point

Genes (19): IL18, HGF, LIFR, IL6, TNFRSF9, CCL19, CXCL8, IL12B, CXCL10, VEGFA, IL10RB, CCL3, KITLG, CD40, TGFA, CCL2, CCL11, CX3CL1, CXCL11
Column: Table_1.xlsx-Table_S12_CSF_2Way_ANOVA-Table_S12_Two-Way_ANOVA_Treatment_x_Timepoint_comparisions_of_CSF_biomarkers_normalized

Paper: PMC12283759
